Paper: PMC7862348
Gene lists read by software from the paper's tables and supplementary files (Rummagene). Names were converted to human gene symbols, whatever the organism studied; row order is not kept.

Column: 41598_2021_82664_MOESM1_ESM.docx-0-Gene
Caption: microtubules, and intermediate filaments3. The elastic modulus of each component is given in Table **S2**  Supplementary Information
Genes (6): GAPDH CTTN CDC42 CDH1 CFL2 WASL
